Paper: PMC9901937
Gene lists read by software from the paper's tables and supplementary files (Rummagene). Names were converted to human gene symbols, whatever the organism studied; row order is not kept.

Column: elife-70700-supp1.doc-3-Gene_name
Caption: drug-likeness were selected and purchased for further bioactivity evaluation (Figure 1—figure supplement 1 and **Supplementary file 1a**)  Supplementary tables described in this article.(a) The chemical structures of 80 candidate compounds. (b) Primer sequences for qRT-PCR. (c) The spectroscopic data of the Z15 derivatives. (d) Decreased protein profiles of LNCaP cells treated with ARV-110 plus DHT compared to DHT detected by 4D-lael free proteomics. (e) Decreased protein profiles of LNCaP cells treated with Z15 plus DHT compared to DHT detected by 4D-lael free proteomics
Genes (34): SPTLC2, WDR76, GTSE1, NAT1, CDCA3, NDRG1, TRIM26, SLC38A2, MMACHC, LAMTOR4, KLK3, AR, SREBF1, ASF1B, NDFIP2, NKX3-1, TMPRSS2, HMOX2, SLC39A6, AURKA, MORF4L2, KIFC1, CDC20, CSNK1A1, EIF1, TSPYL1, EDEM3, SHROOM3, ZNF593, FOXRED2, FBXO38, KIF20A, RRM2, IREB2

Column: elife-70700-supp1.doc-4-Gene_name
Genes (69): ATAD2, YIF1A, GLUL, AGPAT5, CHEK1, ISY1, MLPH, RPS15, MMACHC, EDEM3, HDAC3, TMPRSS2, MAGEA3, SREBF1, ZNF593, TUBB8, METAP2, ASF1B, PLK1, MPZL1, PATL1, HMGCS1, BNIP3, PRC1, KCTD5, VRK2, SPTLC2, NAT1, EIF1, RBM24, UBE2C, RRM2, KLK3, UBE2T, SLBP, UCK1, CDC20, TCAF1, LYN, TRIM26, POLR2G, FADS2, AR, SMIM26, KIF20A, KIF22, SNX17, USP13, UHRF1, REEP3, HELLS, PAIP2, RBM3, UBE2S, RPS27L, SSX2IP, XRCC4, MFF, KLHL22, DCAF6, FADS1, MORF4L2, MLLT1, SHROOM3, SREK1, PPP1CC, KIFC1, CCDC97, AURKA
